Paper: PMC13640508 (part 1 of 2)
Gene lists read by software from the paper's tables and supplementary files (Rummagene). Names were converted to human gene symbols, whatever the organism studied; row order is not kept.

Column: pr6c00493_si_001.pdf-0-Gene_Name
Genes (7): LYZ YWHAE S100A8 GLO1 PPIA PRKAR1A CRP

Column: pr6c00493_si_002.xlsx-IGD_Orbi-Unnamed_1; pr6c00493_si_003.xlsx-IGD_Orbi-PG_Genes
Genes (343): LYVE1 IGFALS PZP AMBP IGFBP3 CPN2 HNRNPA2B1 CDH1 CA6 GSTO1 CD44 CFD GAPDH CALML5 APOC2 EFEMP1 SERPINA6 FERMT3 PLEK APOL1 F7 C4A CPB2 F13A1 ITIH1 ORM1 TXN SERPING1 F2 KRT6A ADIPOQ RBP4 LRG1 CST4 PON3 LCAT CRTAC1 NEO1 FABP5 GP5 PLXDC2 PROZ PLG HSPA8 A1BG DCD C1RL CTSD C1R FUCA1 APOE ACTG1 ANTXR2 FLNA C1QB HSPA5 QSOX1 LY6G6F HSPB1 CHL1 PHGDH CRISP3 ITGA2B F9 KRT16 MASP2 CFHR5 TF DYNC2LI1 PIGR APOC4 C8G HNRNPA1 PDIA3 C8B CFHR4 CD5L CP LUZP1 CAT ATRN ALDOB PON1 PGLYRP1 APCS B4GAT1 PARVB KRT4 PLA2G7 GC JCHAIN HABP2 OAF VTN TLN1 C8A PF4 SERPINF1 SAE1 HSPG2 LTF ENO1 FGA CFB HGFAC LMTK2 DPP4 C6 PI16 PROS1 DSG2 SERPINA4 APOB DMBT1 CFI ICOSLG MMRN2 HP S100A8 LBP F13B PTGDS TKT PRG4 COTL1 CD14 HSPD1 CCDC138 C5 CA1 PVR FCGR3A LUM C2 LDHA APOF PGK1 C1QC HPX SMR3B APOA4 TMEM190 VWF CCT2 BNC2 CSTB C1orf56 HBA1 PEPD PPIB F10 COMP CA2 GPX3 IL1RAP ANXA2 APOA2 ITGB3 HBB KRT1 KRT6B SERPINF2 CRNN KNG1 APOC1 CAP1 FN1 COL8A1 MASP1 SBSN APOD KRT2 S100A9 KRT14 VNN1 GGH CLEC3B FCN2 SPARC SERPINA1 MINPP1 TUBB MAN1A1 TGFB1 C4B MST1 PROCR CFL1 APOA5 MMRN1 LPA GPLD1 SERPINA3 FCGBP C7 YWHAZ ITIH2 PCYOX1 SPP2 FCN3 CFHR1 LAMP1 CSF1R KLKB1 PF4V1 HBD CAMP CDH13 RPLP1 FGG CD163 FBLN1 COLEC10 ZG16B ANXA1 MBL2 ARHGDIB SERPINA5 NDUFC1 APOH F5 SPRR3 ZBTB10 TTR RPS7 ALB CKM C9 FARP1 SFPQ LAMP2 AFM TGFBI THBS4 LCP1 CETP THBS1 BTD RPS3A AZGP1 KRT13 CST3 HPR CLU H4C1 KRT5 SERPIND1 SHBG PPIA VCAM1 SELL C4BPB PKM SAA4 KRT10 CFH CFHR2 KRT7 SRGN RARRES2 PLTP COLEC11 PTPRJ AHSG CRP TAGLN2 CFP APMAP TNXB C1S TNC CDH5 PGLYRP2 GP1BA GSTP1 CPN1 IGLL1 SELENOP ECM1 P4HB SOD3 APOM SLC3A2 SERPINA10 COL6A1 MRPS15 PRTN3 PIP LGALS3BP C1QA CALR SERPINA7 ALDOA EDRF1 PROC SH3BGRL3 PANX1 ADAMTS13 COL6A3 PCSK9 TFRC KRT9 ACTB INHBC APOC3 F12 PFN1 DBH RPS8 PCOLCE A2M AGT SFN BCHE ITIH3 MAGEA2 VASN LOC102723407 KRT78 SAA1 LDHB FGB FETUB PPBP GSN ANPEP KRT19 HLA-A C3 HRG C4BPA CTBS NCAM1 F11 RAP1B ITIH4 APOA1 ANG ORM2 SERPINC1 LYZ S100A11 CNDP1

Column: pr6c00493_si_002.xlsx-SP3_Orbi-PG_Genes; pr6c00493_si_003.xlsx-SP3_Orbi-PG_Genes
Genes (314): ITGB1 IGFBP3 APCS BPIFB1 PPBP RBP4 SELP MAN1A1 RAP1B ICAM1 VCAM1 GPLD1 PF4V1 APOC2 VASN C4A PKM P4HB IGFBP6 HABP2 LCP1 CFH PCOLCE LRP1 C2 PZP SLC3A2 ITIH4 C1R HP LYVE1 KRT2 TGFBI COLEC10 C7 MMRN2 HSPG2 LPA IL1RAP APOF CILP COLEC11 C1RL ECM1 C9 ENPP2 C3 FGA C8B B4GALT1 LTF ADAMTS13 CFB H4C1 PPIB PON3 DPP4 FARP1 CFHR1 A1BG CRP APOH FCN3 KRT10 KRT19 CNDP1 PF4 FERMT3 DBH SHBG SERPINC1 KRT1 ANKRD17 BNC2 SAE1 FCGR3A SELENOP HLA-A APOE FGG SAA1 CPN1 F2 A2M S100A8 PRKAR1A SPARC PROCR CRISP3 SERPINA1 SERPING1 CD14 F5 HSPB1 FBLN1 FLNA F11 LDHB APOD PGLYRP2 YWHAZ HSP90B1 SERPINA6 SERPIND1 C6 CAMP F9 LILRA3 AOC3 KRT9 AGT HPR GPM6A ANG CPB2 C1QB APOC3 TPI1 RNASE4 PTGDS APOL1 PRG4 SELL MAGEA2 CLU TKT ORM1 HNRNPA2B1 ITGB3 ITGA2B SPP2 PLXDC2 NIBAN3 TIMP1 COMP BTD HSPA5 PRDX2 C8G F13A1 MINPP1 LRG1 CST3 ATRN JCHAIN PPIA FABP5 OLFM1 C1S COTL1 CFD CD5L CLEC3B SH3BGRL2 ARHGDIB CHL1 LAMP2 THBS4 B2M FETUB CFHR4 C8A C4BPA GNA15 C4BPB CFL1 ORM2 MASP2 VNN1 APOA1 RNASE1 IGLL1 IGFALS APOB CYP2U1 HSPA8 EFEMP1 ITIH2 KNG1 FAH CPQ HBB APOM CDH5 MASP1 PLEK PROS1 CAP1 LOC102723407 LYZ THBS1 ANTXR2 TFRC MCAM FGB APMAP KRT4 APOC1 TF MMRN1 S100A9 ADIPOQ LBP HBA1 RNF123 ALB PI16 CP PROZ CD163 CPN2 C4B VTN COL18A1 CRTAC1 CFI SERPINA7 CD44 IGF2 FN1 COL6A3 GGH APOC4 FCN2 BCHE CSF1R RARRES2 APOA5 F10 PLG PLTP PFN1 QSOX1 PEPD PON1 PLA2G7 CTSD LDHA SERPINF2 VWF FCGBP F7 CA2 F12 LCAT CFHR2 KRT6B KRT14 GP1BA NCAM1 GSN SH3BGRL3 INHBC SERPINA3 GP5 GC LUM AMBP TNXB KRT16 ANPEP ALDOB MST1 CFP AZGP1 C1QC HPX TAGLN2 CA1 APOA2 F13B ITLN1 LGALS3BP C5 GAPDH PROC MMP9 KLKB1 CETP CD109 SERPINE1 ITIH1 PARVB TTR NID1 NDUFC1 IL6ST PIGR SAA4 ALDOA AHSG KRT6A MMP2 SERPINF1 PCYOX1 POSTN HRG HGFAC GPX3 C1QA APOA4 CFHR5 FCGR3B KRT5 MBL2 PCSK9 SERPINA10 TLN1 SERPINA5 CACNA2D1 ITIH3 SERPINA4 AFM ABI3BP

Column: pr6c00493_si_002.xlsx-IPA_TCA_Orbi-PG_Genes; pr6c00493_si_003.xlsx-IPA_TCA_Orbi-PG_Genes
Genes (255): PFN1 ITGA1 FCGR3A HPR PZP DBH KRT10 ICOSLG PDE3B SELENOP THBS1 LGALS3BP PEPD AGT LCAT IGFBP3 APOC3 APOM PCYOX1 CPAMD8 APOA4 COL6A3 PLEK APOH CPN1 IL1RAP SERPINA11 BCHE KLKB1 LPA ICAM1 FBLN1 C1QB TF FLNA COLEC10 APOC4 MAN1A1 C1QA FCN2 MASP2 F13A1 CPB2 PNPLA8 APOC1 LUM A2M C8B CD14 APOC2 CFHR4 LYZ ECM1 HBA1 PON3 PLTP C6 PROC C1QC H4C1 C1RL TLN1 SAA4 IGLL1 CPN2 CSF1R HRG C7 GC C1R APOB C8A TSKU TNXB C5 APOL1 PPM1M RBP4 PLA2G7 VTN AZGP1 GPLD1 CD5L C4BPB HSPA5 SAA1 SERPINA7 CDH13 CP S100A8 RRN3 VCAM1 F13B BASP1 HABP2 MMRN1 PARVB SERPING1 IGFALS ITIH3 F12 APCS VNN1 PTGDS C3 IGFBP6 SERPINA5 ATRN PROZ KRT9 HLA-A PGLYRP2 APOF EFEMP1 F7 LTF CAMP SERPIND1 PROS1 ORM1 PIGR CETP CWC22 PCOLCE CFHR5 APOD SLC3A2 C4B SPP2 F2 C4BPA CFD C8G ANTXR2 GPX3 VWF FGG CD44 ENO1 SPARCL1 PI16 TAGLN2 TIMP1 CRTAC1 SHBG APMAP HBB FETUB C1S TFRC AMBP SERPINA6 ITGA2B PEBP4 CFL1 FAM135A ANPEP CA1 SPARC HSPG2 AHSG PON1 ANG CFH SERPINA3 SOD3 ALB TGFBI FGA CFB HPX MCAM TTR SERPINA1 APOA2 SERPINF2 APP PPIA GP1BA PRG4 APOA1 SELL KRT1 FN1 F5 FCGBP NDUFC1 PROCR ADIPOQ SERPINA10 ALDOA ITIH1 ITIH2 JCHAIN C2 F11 CRP VASN MMRN2 CDH5 MST1 PPBP CACNA2D1 COMP ORM2 HGFAC CNDP1 LAMP2 AFM CA2 CLU BTD KNG1 FGB NRP1 GP5 LBP MASP1 CLEC3B F10 A1BG ICAM2 COLEC11 ITIH4 GGH FCN3 C4A APOE CFI GSN PVR F9 ENPP2 ABI3BP LILRA3 PANX2 FCGR3B CTBS SERPINC1 C9 NCAM1 PLG DPP4 QSOX1 LRG1 HP COL6A1 CHL1 CFHR2 LYVE1 SERPINF1 PLXDC2 SERPINA4 MBL2 GLIPR2

Column: pr6c00493_si_002.xlsx-Top14_Orbi-PG_Genes; pr6c00493_si_003.xlsx-Top_14__Orbi-PG_Genes
Genes (432): LAMP2 MAN1A1 SAA4 BASP1 CD248 LY6G6F GSTO1 KRT6A C7 SERPINA1 PPBP SPP2 COL18A1 FETUB CES1 PPIB HBA1 TNXB SERPIND1 LCAT AZGP1 APCS HSPG2 SEMA4B HABP2 ANXA1 C9 SIAE COL6A3 A2M PROS1 APOL1 APOA1 H6PD CD44 ANTXR2 MBL2 CTSA CR2 GPI MRC2 TIMP2 CRP HLA-A EGFR PROCR APOC4 KMT2C OLFM1 HP DPEP2 FBLN1 IL6ST C4BPA DBH MSN FCGBP B2M F9 S100A9 PTPRG IDH1 COL6A1 IL1R2 KRT5 FUCA2 CPN1 CRISP3 DCD LAMP1 ADAMTSL2 CTSZ IGF2R POSTN CORO1A GSTP1 CNTN1 DSC1 SHBG PRKCSH ENO1 F2 CPQ ITGB3 HPR ITGB1 CFI ACAN ACE KPRP CD9 CDH5 GGH KLKB1 HBB AFM LYZ LCN2 HSPA5 FAH C6 MASP1 C8B CFL1 ACTN1 LYVE1 F13A1 C8G TIE1 PRKAR1A LILRA3 PTPRF THBS1 C8A FLG2 F7 CD84 CFD FBN1 PTPRS FCN2 YWHAZ ADAMTSL4 FAP C1QC CLEC3B APOC1 SERPINF1 ERP44 CAP1 PCOLCE SSC5D F13B CFB ADAMTS13 CD5L SELENOP H4C1 CNDP1 HGFAC ORM1 C1QB COL1A1 PLA2G7 LGALS3BP SERPINA6 PPIA APOH MEGF8 COMP GPNMB LTBP1 SLC3A2 NEO1 ALCAM CD109 FHL1 DSG2 RARRES2 IL1RAP CPN2 PRG2 KRT78 VASN RNASE4 BTD ANGPTL3 KNG1 APOC3 PTGDS ALDOA RAP1B ORM2 S100A8 OSMR TTR TPI1 MASP2 CTSB SERPINF2 F5 PRG4 CD55 TFRC SELL EXT2 NCAM1 PLXDC2 CAMP TGFBI MET APOM ROBO4 HSPH1 SERPINA4 APOC2 NID1 GNPTG PGK1 SERPINA7 VNN1 CNTN3 PEPD FCN3 ITGA2B APOA4 CRTAC1 CHL1 PON1 SERPINA3 PCSK9 DPP4 LBP APOE HPX KRT10 TF DUOXA2 INHBC C5 C2 IGFALS C1S FEN1 CA1 CTSG IGFBP3 PROC MST1 YWHAE PARVB VWF SERPINA5 TGFB1 PAM TKT STC2 ICAM3 FUCA1 PLTP MMP2 PLEK ABI3BP FERMT3 TPM4 SERPINC1 ANG MADCAM1 CTBS CD163 CST6 CETP SERPING1 C1R CTSD THBS4 DDX46 PVR TIMP1 CD14 TGOLN2 ICAM1 KRT1 BCHE GC GPX3 CFHR5 PODXL HRG PFN1 MEGF9 ATXN2L C4B AGT P4HB JCHAIN VCL KRT14 ICOSLG C1QA CKM PKM ERAP2 C3 ADA2 MAN2A1 F12 ECM1 RHOT1 CAT ERAP1 LDHA FGB COTL1 NCAM2 CDH1 CST3 C4A COLEC10 SLC4A1 QSOX1 GP1BA HSPA8 LRG1 ALB FGA EFEMP1 NRP1 LUM GSN KRT2 TREML1 C4BPB OAF HPSE TNC CFHR4 CFHR2 KRT6B F11 TAGLN2 GP5 ARHGDIB BNC2 CDH13 FARP1 ITIH4 MMRN1 PLXNB2 RNASE1 KIT LTA4H ADGRF5 ALDOB SPARCL1 CBLN4 STOM PDIA3 CNTFR PCYOX1 MCAM PI16 FGG KRT16 PLXND1 PEBP4 APMAP PZP JUP RTN4RL2 COLEC11 MYO16 ENPP2 VTN KRT9 PGLYRP1 GPLD1 B4GAT1 CFP PRDX2 ANPEP APOD LDHB CA2 PLXNB1 SOD3 MRC1 SRGN APOF RAB7A LCP1 AOC3 GAPDH HSP90B1 CLSTN1 AHSG RBP4 LTF SELP ITIH2 CFHR1 ITIH1 AMBP FN1 MINPP1 LAMC1 ADIPOQ TK2 LRP1 TPM3 PON3 FAM20C PGLYRP2 CTSH CSF1R MYOC CP LAMB1 BIN2 PF4 UMOD CLU SERPINE1 CALR ITIH3 FCGR3B SERPINA10 NAGLU PLG PIP MMP9 ATRN CPB2 SPARC CFH APOA2 MPO PTPRJ C1RL HRNR F10 APP CACNA2D1 A1BG CNTN4 APOB VCAM1 MMRN2 FLNA TLN1 LPA PROZ

Column: pr6c00493_si_002.xlsx-PreOmics_Orbi-PG_Genes; pr6c00493_si_003.xlsx-PreOmics_Orbi-PG_Genes
Genes (606): TLN1 CORO1A RAB1A CILP2 PCBP1 PON3 THBS4 PGLYRP2 PSME1 INF2 LRG1 PON1 SERPINE1 VASP FLNA CLSTN1 NBL1 SERPINF2 C1QC PGD KRTDAP GLIPR2 EIF4H KRT14 SERPINA5 PFN1 PCSK9 AHSA1 VAPA AMBP APOA5 LAMB2 FGB GAPDH VAT1 FKBP2 GP5 PLA2G12B BDNF LDHB KRT17 IST1 NUCB1 C8B CFP FKBP3 SCGB3A1 UBE2V1 PCMT1 ARF6 TMEM132C DMTN RSU1 C4BPA CHI3L1 LDHA PRDX2 PLG MMP14 CFH CSF1R SERPINB1 MMP19 ROCK2 PCOLCE TIMP2 COMP CFD PFKL RAB27B HSP90B1 LTBP1 VIM COLEC10 TFPI BMP1 RNASE1 SNCA RAB11A MST1 ATP6V1C1 TRIP10 COL18A1 RBP4 STX12 ADIPOQ LGALSL H1-5 MMP1 SERPINA4 KLKB1 TGFBI TF ITM2B TPM3 F5 HNRNPK OAF CAPG DNAJC3 LRRC59 CDC42 PRG4 CD99 LILRA3 MTPN RASGRP2 ARAP1 EXT2 ALDOA SBSN FUT8 AHSG COL15A1 VPS33A APOD KNG1 TXN LOC102723407 S100A4 ACTR3 C3 CAPZB CCT6A CSRP1 APOC2 PRTN3 SAA1 VASN PROS1 HSPG2 PCSK6 APMAP COL14A1 NRP1 SERPINA3 HMGB2 ANTXR1 CAPZA1 SNX12 ITIH1 MMP9 CHST12 TKFC SPARCL1 SYTL4 ZYX TMOD3 CP VEGFC TPM4 PLA1A LUM FAM20C STC2 PEBP1 C1orf56 SPTBN1 UBE2D3 CRTAC1 ITIH4 RAC2 C5 MYH9 ERP29 STX7 TIMP3 CTSB GNPTG NHERF1 ANTXR2 S100P ARCN1 MANF ST6GAL1 RAB7A WAS IGF2 ANGPTL3 DUSP3 CCL18 PPIA ROBO4 MYL1 PARK7 TREML1 SLC39A10 FERMT3 F2 C8A TIMP1 PGK1 A2M DST HPD TRAPPC3 HPR F8 CFI FETUB LECT2 NEXN CFHR4 ANKRD30A PLEC GSTO1 MYL6 HP EPS15L1 GANAB APOC4 ITIH2 SPINK5 MAN2A1 CHGB CNN2 HEG1 COL6A3 CD5L CETP TUBB1 PRDX6 PEBP4 COLEC11 CAP1 PPBP AK1 C1RL RANBP1 APOM EEF1G PRDX1 ITIH3 PDIA6 OBI1 CAT ECM1 FLNC IDH1 VTN IGFBP3 ERP44 FLG2 MINPP1 LY6G6F SERPING1 SAR1B HSPA8 LAMA1 SYNM CCDC126 CLINT1 SLPI PLEK RARRES2 APOL1 GPX3 CALD1 LPL ESYT1 C3orf85 CILP DSC3 SPARC CFHR5 S100A11 DOK3 AZU1 IGFBP6 SPTA1 EPHA1 SCGB3A2 DBNL LGALS3 TTR F13B SOD3 PTPRS ABI3BP PSMD9 TNFAIP8 TGFBR3 CFL1 APOA4 QSOX1 SHBG CCN5 F13A1 KRT10 PDCD10 CFHR1 CLU ALDOB PRNP PLA2G7 LTF SERPINA10 PF4V1 GLG1 NME1 F9 POSTN FABP5 CXCL12 CRP NUP205 NID1 TJP2 RNASE4 SPP2 ACP1 EIF5A C1QA FHL1 PSME2 GGH DMBT1 TSKU KRT16 LBP PRKCSH HPX FGA APOA2 F11 CAPNS1 HYOU1 HLA-A IGFALS DSTN CREG1 ANXA1 WARS1 DSC1 AGT MMP2 CHGA PCOLCE2 OLA1 RAB11B JCHAIN S100A8 ENPP2 KRT2 KRT20 APOH DIAPH1 ITGA2B CORO1C C1R CES1 RGS10 DCD ST13 SERPINA7 IQCM CTSG MPST SELL APP PAM GSN CLIC1 COL1A2 IGFBP1 CTSS PTPN6 CRIP1 ELANE MAN1A1 ST3GAL6 EZR FGG HRG TXNDC5 PTP4A2 CAVIN2 PARVB PDLIM7 GPC1 APOA1 CMPK1 ADAMDEC1 SERPINA11 MMP3 IGFBP4 S100A12 IGFBP7 PTK2 C4A ASL SPON1 CKM UBE2L3 CHAD C1S ASPN HPSE CDH5 THBS1 MNDA CAPN1 NAP1L1 GDI2 PCYOX1 VWF APCS C4B MMRN1 A4GALT HLA-B AGRN FARP1 PTGDS IGLL1 SLC38A10 APOE GALNT2 ESYT2 GPLD1 RAP1B C1QTNF5 HINT1 DNAJB11 PTBP1 INHBC PACSIN2 PDIA4 HBA1 MPIG6B FSTL1 HSP90AA1 PROC SEMA3G SVEP1 HNRNPA2B1 TGFB1 SKAP2 ALB S100A6 KRT5 IGFBP2 CPN1 CFB SAR1A PTPN11 A1BG PAFAH1B1 LCP2 ARHGAP1 PSTPIP2 CA2 SCG3 HBB LASP1 MMRN2 TGIF2LX GALNT6 LIMS1 DMKN PRCP C8G CFHR2 F12 FN1 CD44 PPIB CPN2 BLVRB DBH FBLN1 TKT PTPN12 BPIFB1 S100A9 PF4 TNXB FKBP1A CNDP1 HABP2 MPO AHNAK NMT1 FCN3 ARHGDIB ARHGDIA STIP1 PLTP AFM SERPINC1 CSK NUCB2 CAMP ILK MAPRE1 HTRA1 SAA2 COL6A1 CST3 SERPINF1 PAPLN ABRACL MARCKS PKM CPB2 EFEMP1 PPP1CA TAGLN2 APOB APOC1 TPT1 GC CORO1B LCP1 RGS18 SELENOP RNASE3 PDLIM1 RSL1D1 WDR1 ORM2 SHH LTA4H SAA4 SRGN PSAP IGFBP5 HGFAC ADAMTSL4 C9 TGOLN2 C2 B2M BASP1 BIN2 MBL2 COL1A1 C1QB MSN FCN1 FYB1 MASP1 C7 CDH1 F10 F7 ECM2 MASP2 CCN2 MB EEF1D YWHAZ APOC3 OGN CTSD B3GNT2 KRT1 ORM1 IHH PRDX5 PDIA3 CLEC3B FBN1 ACTB CTSH ANG CCL16 NRP2 PRAP1 AZGP1 RNASE2 CD14 TCN2 C6 SERPIND1 H4C1 MGAT1 APOF OLFML3 C4BPB ILF2 CKAP5 LPA B4GALT1 LYZ ENO1 PSAPL1 TIE1 SERPINA6 CHMP2A BID SERPINA1 TUBA4A OSTF1 KRT9 PRKAR1A IGF1 HSPA5 MAPRE2 LCAT FCGR3A LCN2 BTK GLO1 VCL PDCD6IP

Column: pr6c00493_si_002.xlsx-SeerXT_Orbi-PG_Genes; pr6c00493_si_003.xlsx-SeerXT_Orbi-PG_Genes
Genes (2057): MT-CO2 GRB2 RPS11 KIF2A PDGFRL MPIG6B HNRNPDL KRT17 ERBIN DAG1 H1-10 CFAP418 OLFML2B CDC42BPB ARFGAP2 BCL2L1 PDLIM5 IHH MYL2 FAM177A1 KRT10 GZMK CNP CDC5L PRKAR2A AHNAK2 CCT6A ACAN KARS1 CTSB RASAL3 ACAT1 DLGAP4 GNB2 CHST11 SNX1 STAT2 KAZALD1 RBM43 SH3GLB1 USP7 FNBP1 DBNL HHIP COL5A1 TXNL1 TCP1 PER1 APOA1 RDH11 HSD17B12 MYLK TBCC ANK1 PF4 NBL1 ANGPTL7 GAL UBE2Q1 ADD3 SELL EPX SELENOP DUSP22 NEXN IST1 NDNF EHBP1L1 C4orf33 FLII STAM DDX46 LRRC59 NCKAP1 GNAI2 RAB6A LTBP2 TST NONO UBE2L3 ST8SIA4 FEN1 CD99 CYB5A DCD CNST CPE MESD FBLN5 LASP1 POSTN XIAP RUFY1 EFEMP1 MGP CBL ARHGAP10 VNN1 AHSG TRIM58 AK2 SACM1L CD248 EIF4E LARP1 RAB8A UBE2O GRAP2 DNM1L GNB3 HINT1 CLNS1A PEBP1 FHIP2A OLFML3 LSM3 CLC SNX12 AGER TINAGL1 TGFB1 HAPLN1 TRAPPC3 MYL6 YWHAB TSR2 MMRN1 MTHFS CBFB RPLP0 SAMD14 CHMP3 COL14A1 RPS4X RGS10 YWHAH ZFP28 PPA1 SNRPB2 GSPT1 IGF2BP1 PITHD1 SRGN RPS10 PRDX1 GNAZ FCMR VTN GLA IL7R EHD3 VAV1 ATP5F1B ANP32E RAB4A CTRB2 USP4 CAND1 KIAA0319L TRIM25 PTPRC ANOS1 DCTN1 FKBP5 ASCC2 LZIC SYCN PTX3 CXCL12 ADRM1 BLVRB CHST12 LY6G6F ACAP1 MAGED2 RARRES2 TOM1L2 HRNR TOR1A SCUBE1 PEBP4 KPNA6 FYB1 UBE2V2 VPS37B BZW1 HGF DPM3 GP1BB ETFB COL12A1 ACLY COL16A1 LDHB AHCYL2 C1QA MVB12A RAB3GAP2 CCDC126 GM2A PLAT MTDH GAA PDGFC SVEP1 ZFAND6 ATP5MG GDI2 ATOX1 H1-0 EIF3D GPD2 CNBP DBN1 SH3BGRL3 BPIFA2 PCSK1N MEST C3orf85 LYPLA1 GDI1 PMVK CAMP YKT6 ADISSP UXS1 CNPY3 GARS1 SMARCA5 MICAL1 KIF13B MAP4 H4C1 F7 MLEC FCN1 RAB9B ABRACL CYBB PRSS1 PSTPIP2 COPS3 PRNP SNX5 DTX3L EPS15L1 KNG1 PPT1 GAPDH DAPP1 SMAD3 PTK2B IDH1 SCGB3A1 SMAD1 METAP2 MYL5 ADGRF5 RAB5C DSC1 CYBA CMPK1 COMT ENO2 FCGBP HNRNPUL2 FARP1 RALBP1 SERPING1 LIMS1 PLAA CRLF3 ARHGAP6 SDHA THBS1 LRBA EGFL6 ITIH1 C7orf25 PLCB3 MAPK14 VWF LSM8 RAB1A PLEKHO2 RNASE4 KIF5B COL7A1 CHST7 RAB44 C1orf56 COPG2 NID1 MMP1 KRTDAP NME1 SERPINF2 NT5C MINDY1 SLC25A5 CCT5 F13B QARS1 DAZAP1 PDIA4 NHERF1 CTSW PON1 MASP2 MMP3 NCAM1 CALR GNB1 GCG TXNDC17 RHOC HYOU1 VPS28 FTL GBE1 HIKESHI SSC5D NIPAL4 RPLP1 HS1BP3 HSPG2 APBB1IP MTPN F5 CLASP1 TYMP PMM2 AIDA MYOC MXRA5 COPB1 ADD1 ACO1 RPS24 PLEKHO1 RPS27A C5 PDAP1 RPL28 RPS6 UBA7 CMAS RAB3C THBS3 HSPB1 FRZB NRP2 SAA2 PRPS1 UBR4 CASP3 TPM2 FBLN7 ST3GAL6 COL3A1 NMT1 GDF15 RPL18A FUCA1 CTSD APOH CCDC25 CD36 FXYD2 F9 EIF3J NCF4 PA2G4 LYPLA2 CDH2 GNLY NUDT3 AP2S1 ITGB3 DCN HNRNPU STOM SPINT2 PLA2G12B WDR44 ANTXR2 TPMT IQGAP2 IFI6 ZNF185 RAB2A LIMA1 SOD2 CHMP4B PRG2 TOMM34 CAMK1 GAL3ST4 BMP2 TSKU PKN1 APOC2 GLRX3 TMED8 CAPZA1 IQGAP1 ALOX5AP NUDCD2 PRAM1 ATP5PO TRIP10 NUTF2 EZR HOOK3 ILF3 ARRB1 RPL15 VPS4B BGN LSM2 DKC1 CCL17 RIPOR1 ANXA5 PRTFDC1 RALY ABI1 GCA LRG1 GIT1 GRN C1S EIF4G1 ACTN2 VAPA TUBGCP3 CAMSAP1 FGD4 ASAP1 SFRP4 YARS1 RANGAP1 GSTM2 CSNK1A1 NRBP1 APP EIF2S3 GMIP RPE B4GAT1 GSTP1 MARCKSL1 GET3 SLA2 UBE2M EHD4 ACTR1A PARVB PDIA5 NUDT1 PDHB YES1 SUSD5 CORO1A RCHY1 KTN1 SNRPD2 PIK3CB EPRS1 CILP COL18A1 SAA4 NAMPT NFAT5 UBL5 ANGPTL8 CFI COL5A3 INPPL1 PPP1R12A PRKAR2B PDCD10 SERPINF1 SPAG9 AKR1C8 AP1M1 ATP6AP1 C1QBP RWDD1 SNCA SCG5 COL4A1 STX11 MICALL2 APPL2 ATP6AP2 NOTUM BCHE PICALM EIF1AX QDPR TATDN1 GC QTMAN TAC3 WARS1 DNAJB6 CGREF1 FADD ENPP2 GKN2 KRT5 PDE3A CAPZB ZFAND1 ANXA11 DRG1 KLKB1 FASN RTCB ZC3H7B PDIA3 FLI1 GSK3B PON3 UNC13D RAP2B SYNCRIP RPL38 TLN1 DNPH1 SFTPB CALCOCO1 TUBA1C RMDN3 PF4V1 TNFAIP8 LDHA PECAM1 DDX5 RRBP1 SNX30 SLC2A1 CCDC30 H3-7 PDGFB MLKL ANGPT1 UBE2K COPS4 EEF1A1 CPVL EIF1AY MNDA TUBB COPS6 RAN DUSP19 COL6A1 TCN2 RPA3 EPB41L3 CYFIP1 LTF GOLM1 MFAP5 ITGA6 CDH1 NANS HNRNPC PLCG2 HAMP SNX4 BMP10 RAB6D DHX9 EHD1 PGLYRP1 RIT1 H3C15 SHMT1 SLC2A3 FXR2 DNAJC9 ETF1 SNED1 KPNB1 RABL6 DDX1 LUM INHBC B2M ADAM15 MGLL CBR1 SLPI DIPK2A APOBEC3C C1QB LYPLAL1 IGF1 ACBD5 TKT SNTB1 TMPRSS7 OMD S100B NDOR1 CROT RPL27 PLXNB1 NAP1L1 EMILIN2 ABI2 EIF5 PSTPIP1 ABLIM3 RIPOR2 ACTR3 PRSS2 EIF2S2 MANBAL CTSA BCL2L13 IGFBP5 AMD1 RAB4B APOA5 ARL1 DOK1 PCYOX1 ITGBL1 CEMIP RGS6 CXCL5 OTUD6B RPL17 ARHGEF1 ITGA2 KRT2 AFM RPS18 CNN2 HMGB3 SYK CASS4 DMTN SERPINA10 EEF1G PRKCB TRADD ATP6V1D ARHGEF12 HLA-B ASPH GIPC3 ARPC5 KLRF1 PAFAH1B1 TSLIG3B ILF2 SEPTIN2 APOM TGFB1I1 DDX39B TFRC DERA BIN1 SMC5 PPM1L CARS1 MYL11 PSIP1 SPOCK2 FHL1 TCF25 TSPAN9 EPB41 CFH ACO2 SCG2 PDCD4 YWHAE INPP5D CYTH2 TREML1 NCF1 FGB DPT CTSC MANF PLEK KLK14 NT5C3A ARRB2 CHID1 EIF5A GRB10 LPA MOB3C LTA4H H1-5 RPS23 PHPT1 IL18 COLEC11 THBS4 PPM1B EFCC1 PABPC1 TUBB1 PAPLN RNASE1 ANXA7 CHMP1B STAT5B CRIP1 EXOC7 MYH7 GSTO1 CCL21 FGA PPME1 PPP2R5D PFN1 SOST TAOK3 LRRC47 VCAN RALA PTGS1 RASA1 UPF1 PELO ITIH2 SPESP1 ALB SF3B2 EDA TBCB C1R MYL1 PPP2R1A FIS1 GOLIM4 GP5 PRDM8 MYL9 EIF3K FABP5 TBC1D10B OXSR1 BTF3L4 ADH1C ANXA1 RPL5 CHST14 SDCBP NOG CST3 SELENBP1 LCP2 MYO6 ANKRD44 SAR1A RAB32 KRT1 RPS3 STX16 CHMP4A ERP44 USP14 CPXM2 VCAM1 C17orf58 MICU1 OAF ACAA2 AKR7A2 VDAC3 PYGB NIBAN1 SNX9 APOF CXCL2 DSTN HSP90B1 STIM1 GSKIP TBCA SIRT2 ARHGEF2 ELOB NAP1L4 HPR AMBP CDC42 RHOF PLIN4 SRM AXIN1 SHH STRN4 ST13 BID PLEKHF2 PTPRZ1 RAB11B FAM20C IGFBP2 CCL27 DNM3 DSP DCTN2 OXR1 GLB1 DLD PRRG4 MACROH2A1 STK26 FYN CCN2 COPE TLN2 TSPAN14 C1QC MYH16 IGFBP6 S100A11 APEX1 IL1RAP PRDX5 C7 LIPG FMNL1 CRP PROS1 WNT5B ACTN4 RGS19 CCL18 GMFG CP FBN1 SYTL4 FTH1 LCAT SMS C4BPB USP5 HRC TOMM70 ARF6 RPL30 AZGP1 KPNA4 PRKCD SNRNP70 ARHGAP4 MFAP2 DOK3 C6 FERMT3 CYB5R1 RBP4 BGLAP HSPA9 EEF2 NUMB RPS16 TUT7 GDF2 ISLR RAB21 ERFE CDH6 MIA3 CD59 SERPINE1 LIPA ZC3H7A PPP6R1 PIN1 PSMA1 EEF1D APCS FKBP1B PABPN1 CSK HBEGF COASY TSPO RAB27B ATP6V1G1 PDLIM7 CDK18 TXN ASPN SELENOI RAB35 ESD PPP1R12C LOXL1 LGALS1 FGD3 CRKL CCT7 IGBP1 CCL5 OFD1 CCL28 RPL14 NARS1 SCRG1 GGA3 SKAP2 ATF6B SNX17 RAB12 CYRIB PTGES3 COPS2 S100A8 SYNM PI16 INHBE SOD3 CD2AP MTSS1 TPM4 CD8A FKBP3 CCT3 GLO1 AEBP1 NID2 DCUN1D1 ABAT DSC3 DDX17 ATP6V1A FCN3 FBXO7 STK4 SPON1 IRS2 DPYSL2 ACTR2 STK24 CCL8 ATP6V1E1 RPS14 XRCC6 RPL27A AP2M1 DKK2 TXNDC9 ACSL4 CTTN DOK2 AKAP19 SUB1 AGT PDLIM1 CNOT3 SLC39A10 AP3D1 CAPZA2 FGG LECT2 DNASE1L3 UBE2H CWC22 CIRBP KPNA1 KRT9 KRT14 OLA1 UPB1 PTK2 HNRNPA2B1 TGFBR3 S100A6 TNNC1 ECM1 MMP9 RAB10 SHOC2 SEMA6C CAPN1 KLK7 CCL14 COL11A2 LRP1 HPRT1 APOA4 TPST2 BPIFB1 EIF2B5 HRG CANX ANGPTL3 GRK6 PPID PPP1R7 COPG1 CD74 PCOLCE2 LAMC1 SERPINA11 ENOPH1 ABI3BP PSMD1 PAFAH1B2 COMP ALOX12 PSMA5 KRT6A PRKACB ADAMTS5 GANAB IGFALS INPP5B MAP2K3 RALB NUCKS1 PIGR PSMC5 NUDC APOB PTP4A2 NOP58 CXCL11 EMILIN1 CTDSPL ANGPTL4 NRGN F11R RPL13A RPLP2 MAPRE1 DNAJC21 DUSP3 ROCK1 BTK ENO3 RAB6B LOC102723407 ADH1B FES STK3 SUCO RPS4Y1 CASP8 UBE2G2 RPS25 CFHR4 RASA3 KHDRBS1 SLC4A1 EIF4G3 CTBS NPW RNH1 TUBA4A ATP2A1 CFB TGOLN2 DKK1 XYLT2 STX5 PKM ADGRG6 VARS1 BCR SRPK2 GAMT HNRNPH2 ECPAS EIF2S1 APRT IFI16 FLG2 CFHR1 KCMF1 ANGPTL6 GRHPR STAU1 RPL6 UMPS UTRN MOB3A PPP1R9B CCN5 DENR BMP5 NAPB EPN1 SARS1 MIF AKR1A1 ADAM10 LBP QPCT UBE3C RASGRP2 OLFM4 ZC3HAV1 AHSA1 NCK2 SPTB EGFL7 CHGB GLTPD2 SH3PXD2B MARK2 SPTA1 MSN FAM114A1 ADGRE5 OIT3 SSB FKBP1A CNMD TTYH3 AGRN ADH1A CFP UBE2F IGLL1 PSAP SPARC NIBAN2 APLP2 RHAG AHSP LSP1 APOC3 VCP C8B RAC1 CLASP2 CRISPLD1 PGLS HBB CXCL14 NPNT MMRN2 AK1 C4BPA MYO16 LOX ELANE RHOA AAGAB H3C1 RPL3 KLC1 C1QTNF3 TBC1D5 INHBB CD93 LOXL2 U2AF2 PRUNE1 GUCA2A APOE CORO1B CHMP6 SFPQ EHBP1 MYO9B FAM3C ACP5 HEXA RELN HP1BP3 LYZ HPSE PDIA6 HMGN1 SDF4 PPP1R14A TGFBI ZNRF2 MTHFD1 TOLLIP SGTA PTPRJ NOL3 STAT1 CNDP1 RPS13 CYFIP2 ZFR CHST3 RPS7 SOSTDC1 NRAS STXBP2 UBAP2L KYNU SUCLG1 TINAG PEX19 DEFA5 TXNDC12 DARS1 TAGLN2 NF2 CHMP1A KSR1 GAL3ST1 TXNDC15 ACP1 PARP1 EIF4A2 CHMP5 NAPA CNPY4 GALNT15 F13A1 PLIN3 HMGB1 OCA2 RAP1A PABPC4 CBX3 COL6A2 OVCA2 ESYT2 GPLD1 BPI PDGFA ABHD14B ADSS2 OGN CDK5RAP3 SLK VMO1 CLU TALDO1 SNRPF G3BP2 PCBP1 EPB41L2 CKB STK10 C4B ADAMTSL2 SERPINA5 AKT2 IPO7 SCRN1 CD5L TIPE2 LGALS3BP LRMDA FNBP1L CTSL COPB2 CAT DAB2 DNAJB11 ITLN1 CALU SRP9 COTL1 CES1 NTS GPX4 DHX29 SH3GL1 INF2 PPT2 LEFTY1 MYH9 EXOC8 MDH2 GCLM STIP1 NUDT21 WASF2 MTURN PRKCSH PTPN12 BDNF TSLIG1 PLTP SMIM15 NEK7 RPL31 PLEC CETP RPL13 SHBG SDC1 PARD3 BPGM APOBR P4HA1 TMCC2 PRELP HNRNPL HLA-C RAB11FIP1 VIM FCGRT PHB2 CLIC4 PAK2 PTPRA FAF1 RTRAF COCH HABP2 GIP A2M TEX2 METAP1 FBN2 HBQ1 PCBP2 CTHRC1 APMAP RPL7A IFI30 CHGA YOD1 SERPINA1 LMAN2 SNX29 FSTL1 SBDS GLIPR2 CYB5R3 CD151 VPS37A ALDOA GSTK1 GAS6 MYO5A PPIC SSR4 FUT8 LGMN SRI PFKP ATG3 HLA-A PRKCQ GREM2 EXT1 STRAP PCMT1 PHGDH FN1 ENDOD1 ARPC2 NFIA TUBB4A RANBP1 ILK PRAP1 RAB5B LMNB2 S100A4 CPQ LBR ITGB2 LTBP4 MGAT1 RPL10A ZC3HAV1L IMPACT HBD CSRP1 PLA1A ANXA3 ADPRH ARCN1 SAA1 TIMP2 PADI4 MAPKAPK3 GMFB RPL29 PPM1F YWHAQ CRACR2A APPL1 COL15A1 CORO1C GP1BA PLG MAN2A2 ESM1 TMX1 HBA1 USP15 NCAN NUCB1 MDK VCL ACSL5 SEMA3B LAMTOR2 ARHGDIB PSMA3 PRDX3 HMCN2 LYVE1 LMNB1 STX10 DNAJB1 CTRL PLIN1 TBC1D10C SERPINC1 PCSK2 PODXL2 HECTD3 HNRNPUL1 GHRL CDC37 PPP1CA DNAJC3 MIA ATXN3 ARFGEF2 IGFBP1 TKFC FGFR1 ALYREF CCT2 PRG3 UQCRC1 ZZEF1 GPS1 HEXB RHOG ADAMTSL4 KRAS MB ZFPL1 MCTS1 AKAP12 TEC CFD C1RL TWF2 RPL32 WDR13 LGALS8 CCL13 VAV3 UFL1 SCGB3A2 PRKAR1B EIF6 PRG4 FAM120A SAR1B IGFBP4 MAPRE2 ORM2 PDE5A MECP2 MEMO1 SEPTIN7 PZP ACSL1 PSME2 CKAP5 GNAQ BOLA2 EIF5B CCL24 TMED2 LRRFIP1 HNRNPF RAB27A NHLRC2 DIAPH1 RAD23A HCLS1 IDH2 VEGFC ATP5F1A RPS15A PEA15 SRC FBLN1 CUL3 PRKG1 CLEC11A CS G6PD NPM1 MAP1S PCSK6 JUP NUCB2 SLIT2 SCFD1 LPL UCHL5 PTPN6 ESYT1 ADAMDEC1 RPS20 CRYZ RARRES1 ST3GAL1 AAMDC CD44 NAA50 LYN EFEMP2 COL6A3 RNASE3 SH3GLB2 COPZ1 RPS9 SFRP1 CACYBP CCDC80 ARF5 DNAJA2 TARDBP GPC1 ADAMTS1 LAMC2 IPO5 AKAP13 SNRPD3 F2 HDAC6 SMN1 THTPA GTPBP1 MAVS ASAP2 IGF2 ATP2A3 HSPD1 CHAD PPIB RPS2 NUDT2 FBLN2 BANF1 A1BG CCL16 QSOX1 ORM1 ANG MTTP PBDC1 TNFSF13 UCHL3 LCP1 SCPEP1 RAB1B PLXDC2 ECM2 SRPRA HMGB2 DKK3 PPIA RCN2 STRN HSPA5 BANK1 WAS ITIH4 BMP1 PPIF ARPC3 EIF3B CLEC3B MMP14 BTD S100P AIMP1 CD14 EXOC1 SND1 APOD MASP1 F11 PRKAR1A ITM2B VEGFA RPL22 HNRNPD CHRDL2 ARAP1 GGH FTCD TMEM59 SPARCL1 RPL18 ACY1 TOM1 VASP FBL SERBP1 ACTN1 SOS2 CD9 CRIP2 KRT78 PFKL RPS5 PLA2G2A TNFSF12 RPS6KA3 FMOD RAB8B AXL GASK1B NAXE LAP3 PANK4 GP9 CHMP2A ZYX RAP1GAP2 HNRNPR PHB1 EPB42 BAX ENTPD5 MYCBP PGD CFL1 SNRPE LAMB1 CTSG APLP1 SCG3 LNPK AP3S1 FLNA RNF31 F10 MST1 PROZ TXNDC5 PIP4K2A EWSR1 DMKN GLUD1 HTRA1 ARHGAP18 DUSP23 BPIFA1 HPX ITPKB PCSK9 SKIC8 CAPN3 COPA ITGAM TDRD12 MPP1 PRCP BLMH STK38 IFIT5 RPL19 ARPC1A SNX6 RAB14 TC2N UBE2Z APOA2 ADA2 TUBA8 ITGA2B TNPO1 TFPI PCDH12 SET SNRPD1 TOM1L1 SERPINA3 NCKAP1L RAP1B RTN4 DPP7 ALDH1A1 SERPINA6 PRDX6 VRK1 HGFAC COL6A5 USO1 LSM14A WNK1 ICAM3 GALK1 SULT1A1 PLA2G7 SDC4 TUBB4B CELF2 PARK7 YWHAZ LTBP1 PDGFD ADI1 PPP6C CD47 H3-3A TPP1 MAN1B1 EEF1B2 RPL9 TPM3 PTMA FCER2 HGS FGL2 AP3B1 IGFBP3 C1QTNF1 VPS35 BNIP2 GSDMD SETD3 CBR3 CFHR2 PBXIP1 LEP SPP1 STAM2 RAC2 TMED9 PCOLCE HSPA8 VAT1 XRCC5 C9 ASL GYPC PGM1 FIBP NAPG TOP1 PAIP1 RPL36 HSPA4 CCT8 PROC SERPINA7 PRMT3 INSC C2 SERPIND1 LCN2 GOLM2 ITIH3 LARS1 HSP90AB1 CCN3 DNAJC2 TTR GNL1 CD40LG C3 HSP90AA1 FUS DLC1 SPINK5 ENO1 EIF2AK2 NUCLEOLIN ABCE1 PSMD4 CRISPLD2 OGFRL1 TBC1D23 CLIC1 CTSH LPIN2 STAT3 CAPNS1 H1-4 HMGA1 TBC1D9B RAB7A BZW2 TMOD3 TNFRSF17 HMBS CTPS1 FST ANKS1A PYGL PRPSAP2 AP2B1 HADHA GSTM1 ROCK2 RDX PRTN3 UBASH3B BMP6 GALNT2 LSM7 MAP3K5 MARCO DRG2 OSTF1 B4GALT1 C8A PDCD6IP SKP1 HSPH1 FGFBP2 SOX8 RBM8A CCT4 GNPTG MUC5B PRDX2 CORO7 VIT SERPINB6 SPI1 F12 NAXD CUTA AHCY DHX35 ECRG4 PGK1 JCHAIN CAPN2 CASP9 PGLYRP2 TJP2 NT5C2 S100A9 UBE2N TMEM40 ANTXR1 BIN2 PSMB4 GALNT12 PGRMC1 LPP PTBP1 COLEC10 TNIK PPM1A TTLL12 CRTAC1 EIF4H PTPN1 LRRC40 P4HB CSF1 CAVIN2 LAMA5 CXCL10 CLCN6 CTRC EIF2A ITGB1 RELCH ARL6IP5 COL1A1 FCN2 DTD1 IRAK4 EIF4A1 VTA1 HEG1 CFHR5 ERP29 STK39 SUGT1 NACA CALD1 CCN1 MCFD2 AGFG1 TF PRXL2B SNRPA HDGF UNC119B PSMD5 ANP32A C8G PACSIN2 EPS15 ABCF1 CZIB CCDC134 TPT1 TPM1 GAR1 FETUB GMPR CPN2 SERPINA4 CXCL6 SIL1 SMOC1 RPS8 DDX3X SERPINE2 MPO LRRC37B REPS1 MAN2A1 CPN1 LGALSL AGO2 SEZ6L FHOD1 MACF1 APOC1 IGFBP7 FGFBP3 TBXAS1 HP CAP1 RGS18 STAT5A MMP19 ST6GAL1 ARHGAP45 LSM4 ACTA2 CIDEB SULF2 MYL3 CTSS YWHAG ZNF248 SERPINB1 APOL1 SLC25A3 CRTAP CLINT1 SRPX NCF2 WDR1 AZU1 ELOF1 ARPC1B BTF3 ATE1 TANGO2 TBCEL RNASEL TAS2R13 GYS1 HSPE1 RPS15 OTUB1 FAM114A2 BICD2 PLOD1 CHST13 HYAL1 RNASET2 CKM SPP2 NT5DC2 PRKAA1 FUCA2 CLSTN1 GPT GSN CCAR1 IDUA STXBP1 SLC16A3 DEK FGF7 NSF ADH4 MAN1A1 RAB9A GRK2 SRP14 ASGR2 LAMA4 YBX3 RSU1 MGAT3 PPP1CB MINPP1 GLG1 IFT27 HS3ST3B1 ST6GALNAC6 PSMD3 ADIPOQ CPB2 MDH1 GPX3 BLVRA ARF4 RPL12 H2AC21 WFDC5 HNRNPH3 TIMP3 RPS3A SEC22B RPL7 TNXB MPST MTSS2 SRP72 PSMD11 LIPC TAOK1 PIN4 F8 MBL2 SFRP2 AKAP10 NRP1 EIF4G2 YBX1 SPTBN1 TIMP1 C4A PPBP PAM EBI3 PPP2CA ARPC4 ARHGAP15 GTPBP2 KRT16 RPSA RPL4 KIAA0513 GPX1 CRHBP PTN APOC4 TOR3A TUBA1B S100A12 HNRNPK CLTC OSBPL8

Column: pr6c00493_si_002.xlsx-IGD_TOF-PG_Genes; pr6c00493_si_003.xlsx-IGD_TOF-Unnamed_1
Genes (546): MDH1 SYK C5 ICOSLG COLEC10 H4C1 APOC4 PDLIM1 YWHAE IGF2R APOA4 ALDOA MGAT1 ENO1 FLNA DDX46 PPIA VTN ITGB1 LCP1 MAPRE2 MPO HABP2 ITIH1 MASP1 APOA2 OR2A1 TUBA4A MMRN2 ANTXR1 SPTA1 FGL1 YWHAZ C4BPB CFHR2 CST3 ALDOB CD93 C7 HPX ICAM1 TKT KRT16 FLG2 PLEK HP HSPA8 PCSK9 LRP1 IGF2 PCYOX1 LY6G6F ITIH2 CHL1 C1QTNF3 ENG F2 FHL1 KRT6B SELP APOA5 C1RL PLA2G7 SERPINE2 APOC1 CTSG FCN2 APP CLU DPEP2 ORM2 GAPDH GP1BA KIT SKAP2 CFHR3 FGA PAM KRT6A FGB H6PD COMP AMBP LTA4H PTPRM ACTG1 C8A F9 CFHR1 ORM1 ARF4 RAB14 FGG APOC3 SBSN APOF RSU1 PFN1 RAB7A FCGR3A SELENOP ANGPTL3 PRDX5 CSF1R EEF2 TNXB TWF2 ITGA11 PTPRG C3 APCS F5 LCAT C1orf56 CYFIP1 MMP9 DMAC2 CALML3 WDR1 TNC CTSS KNG1 CAT COL6A3 AGT TSKU SH3BGRL3 RNASE4 TGM3 MSN SELL CPB2 A1BG PDZK1IP1 SERPINF1 TRHDE BPIFB1 PRDX1 COLEC11 TIGD7 CFD ABHD14B PARK7 LRG1 C2 VNN1 CD109 GCN1 TUBA1B KRT78 PTPRF C4BPA BCHE SLC4A1 MUC5B SERPINB3 ADA2 RARRES2 ENO3 CDH5 ITIH4 QSOX1 PPIC COL15A1 GGH ABCA1 CA6 SLFN12 PKM SPARC FCGBP ATRN PCBP1 ECM1 TF KRT9 IL1RAP ANXA1 NEO1 CNDP1 SAA1 ALDOC LDHB LOC102723407 HGFAC S100A8 FCGR3B VWF SLC3A2 FBLN1 POSTN TIMP1 NAGLU TGFB1 KCTD12 PRDX6 A2ML1 HYAL1 HBD CRP CA2 FAM20C PGLYRP2 KRT2 PCBP2 IGLL1 OGN SNRNP200 NRP1 ROBO4 HRG PZP PCOLCE MST1 SHBG C8G P4HB CNTN1 AZU1 PRG4 ANXA2 DSP DOCK4 TBC1D30 CPN2 ALCAM CASP14 SERPINB1 GSTP1 LYVE1 PCDH12 SERPINF2 C4B SERPINA7 ABRACL HRNR F11 ANG NANP EEF1G TREML1 HSPG2 CFB PRKAR1A PLTP CNTN3 MCAM HSPB1 NID1 LBP HBG2 ARHGDIA CD9 SRGN KRT10 HBB KRT6C FUCA1 PCMTD1 GP5 PI16 CTSA DCD GC VCL TFRC HLA-B KRT14 DPP4 CKM CA1 APOA1 ITGAM CLCN6 LCN2 BTD PDIA3 PCSK6 QPCT LTBP1 TFPI ABI3BP SERPINA4 CFI ADIPOQ HTRA1 CDH6 SERPINA11 APOE FUCA2 RTN4RL2 PTPRJ NCAM1 MRC1 B2M ACACA TAGLN2 DBNL ITIH3 RAB27B CD5L FCN3 SPRR1A PROCR LIMS1 LGALSL ERAP2 CST4 APMAP C6 GNPTG C8B F13B C4A CLEC3B TPI1 LPA KLKB1 GPLD1 CD163 WARS1 SAR1A CTSD MBL2 ABCB9 CRISP3 FETUB ART3 LUM CFP SAA4 HSP90B1 FLG PTGDS CPN1 ALB NDUFC1 ANPEP C1R PLXDC2 DSC1 FABP5 LILRA3 CFL1 ZNF516 PRG2 ADGRG6 MASP2 MTPN ANTXR2 PARVB XRRA1 APOM VIM SERPINA10 HLA-C PRSS3 SEMA4B CFHR5 MYH9 GSN C1S AHSG F7 APOL2 RAC2 LYPLA1 BLTP2 CACNA2D1 GSTO1 COTL1 GPI FERMT3 MMP2 LDHA MINPP1 SLC2A1 MADCAM1 SSC5D RAP1B OLFM1 LGALS3BP PPL CBLN4 CPQ SOD3 SFN AZGP1 TMEM120A INHBC SH3BGRL MTREX CD14 ISLR SNED1 SERPING1 JCHAIN TGFBI HPR LAMP2 CTSB PIGR CNN2 PNPLA8 PPBP FAP CRTAC1 LAMP1 GSR APOB TXN KRT4 CETP MYL6 COL6A1 HYOU1 SERPINA1 ACTN1 B4GALT1 KRT13 CFH EFEMP1 F13A1 RAB1B GPX3 PROS1 C1QC MEGF8 A2M FBLN5 HFM1 AOC3 SPRR3 ADGRF5 CTBS TLN1 ARHGDIB PROZ TPM4 ENPEP ELANE TUBB TGM1 APOH LYZ PF4V1 KRT33B PGD ACTB B3GNT2 THBS4 APOL1 PROC IGFALS FN1 MAN1A1 SERPINA6 DBH OIT3 CALML5 ERAP1 THBS1 CDH1 PON1 CFHR4 ACE SERPINA3 HPSE ITGB3 AFM PGK1 TK2 RBP4 PLG CAP1 HEXB PRTN3 JUP KRT1 KPRP LAMB1 CAMP EXTL2 CSTB HSPA5 GOT1 GLO1 DSG2 IVL ZG16B VCAM1 BLVRB HLA-A APOD VASN KRT5 CNTN4 NCAM2 CORO1C PF4 PEBP4 S100A9 IL6ST COL18A1 C1QB SERPINE1 GLIPR2 MMRN1 FAH SERPINA5 OAF IGFBP3 VASP ITLN1 APOC2 CALR ENPP2 MAN2A1 SERPINC1 ADAMTSL4 CDH13 CP F10 PPIB PIP CD84 CORO1A RAN SERPIND1 PON3 CTSC CADM1 ITGA2B SPP2 TTR HBA1 ADAMTS13 F12 LTF STOM C9 PRDX2 BLMH CD44 C1QA PEPD
